Gene lists read by software from the paper's tables and supplementary files (Rummagene). Names were converted to human gene symbols, whatever the organism studied; row order is not kept.

Genes (20): BAMBI, CCNE2, CDK1, CENPH, DIXDC1, E2F1, FAM111B, GAPDH, ID2, ID3, IFITM1, LMNB1, NME4, NUCKS1, PBX3, PCLAF, PRSS23, PSMC2, RPS15A, SOX4
Column: 41389_2022_386_MOESM1_ESM.docx-2-Gene
Caption: were blocked in 3% H2O2 for 5 min and then in 5% serum for **1**  Supplementary tables

Paper: PMC8901802
